Paper: PMC8246967
Source: Rummagene, which extracts columns of genes from supplementary tables. Genes are given as human symbols even where the study used another organism, and not in the table's order.

Column: FEBS-288-2784.nxml--Cancer_related_genes_mentioned_in_this_review
Caption: specificity tends to be consistent within most families. As detailed below and in Table **1**  Summary of SLC families, their general structure, and relation to the development or progression of cancer. Proteins in bold are described in more depth in the review. Proteins in italics have been annotated in other parts of the cell in addition to the plasma membrane. Protein folds have been classified as either the MFS, the LeuT or labeled with ‘Other’ and the prokaryotic homolog structure is in parentheses (ND, not determined). The Major substrates column is a representative but not exhaustive list of substrates transported by the proteins in the given SLC family. For more specific information regarding substrates, the reader is referred to the literature reviewed in the article. The number of transmembrane domains was obtained from Uniprot and literature cited in the respective sections. This table was assembled using information from [36] and [559]. For more specific structural information for these protein families, the reader is referred to Bai et al. [36]. A continuously updated resource containing similar information will be available through Meixner, Girardi et al. [562]SLC2A1, SLC2A3SLC5A1SLC1A5LAT1 (SLC7A5 and SLC3A2), xCT (SLC7A11 and SLC3A2)SLC6A14SLC43A1SLC19A1, SLC19A3SLC23A2SLC46A1SLC28A1SLC29A1, SLC29A2SLC4A7SLC9A1SLC26A3SLC8A1, SLC8A2, SLC8A3SLC24A4SLC12A2, SLC12A6, SLC12A7SLC13A2, SLC13A3SLC16A1, SLC16A3, SLC16A7SLC20A1SLC34A2SLC14A1SLC22A1, SLC22A2, SLC22A11SLC31A1SLC40A1SLC41A1SLC10A2SLCO1A2, SLCO1B1, SLCO1B3, SLC2B1
Genes (18): SLC10A2, SLC14A1, SLC1A5, SLC20A1, SLC23A2, SLC24A4, SLC26A3, SLC28A1, SLC31A1, SLC34A2, SLC40A1, SLC41A1, SLC43A1, SLC46A1, SLC4A7, SLC5A1, SLC6A14, SLC9A1
